Paper: PMC6783652
Gene lists read by software from the paper's tables and supplementary files (Rummagene). Names were converted to human gene symbols, whatever the organism studied; row order is not kept.

Column: EMMM-11-e9930-s003.xlsx-Hit_List_1-Unnamed_3
Caption: to the scrambled siRNA negative control (Total Cell Amount and %bCSC parameters, Fig 1C–E, **Dataset EV1**)  Dataset EV1  Click here for additional data file
Genes (318): AARSD1, ACADS, ADCYAP1, ADNP2, ADORA2B, ADRM1, AFP, ALDH1A1, ANKRD39, AP1S2, APBA3, API5, ARL4C, ASAH2, ASPNAT, BATF2, BAZ1B, BCL9L, BET1L, BFSP1, BIRC7, BORCS6, C1QL4, C5orf34, CA6, CAV2, CBLN4, CCDC51, CCDC7, CCPG1, CD52, CD70, CDHR5, CEP68, CEP97, CERS2, CHLSN, CIAPIN1, CILK1, CLCF1, CLEC4A, CLRN3, CLTCL1, CNTN1, COA3, COL27A1, COL6A3, COLGALT1, COQ8B, CORO1B, COX20, CRMP1, CSGALNACT2, CSPG4, CTDSPL2, CYGB, DAGLA, DDX41, DDX59, DEFA3, DEFA4, DIPK1C, DMKN, DMRTC1B, DNAJC7, DNASE2B, DOCK2, DPF1, DRC11, DTD1, ECHDC1, EIF2B4, ERCC6, ERICH6, ESF1, ETV5, FAAH, FAM13A, FAM168B, FAM180A, FAM24A, FAR2, FASLG, FBLN2, FBXO31, FEV, FKBP2, FSTL4, FZR1, G6PC2, GALK1, GGCT, GLP2R, GNAS, GPR152, GPSM1, GRIA3, GRIN3B, GSAP, GSTT2B, GSX2, GTF2H5, GUSB, GYS2, H1-8, HACD2, HACE1, HLA-DRB1, HLA-DRB5, HMCES, HMG20A, HMGA2, HNRNPH1, HNRNPLL, HOXC4, HPS1, HSPA14, IGFBP1, IGFL1, IL36B, IL6, INSL5, IRX2, ITFG2, ITM2C, ITPR3, KBTBD12, KCNJ10, KCNK12, KDM3B, KIAA1755, KIF2A, KLHDC3, KMT2A, KRTAP19-4, L1TD1, LENG8, LGI4, LILRA5, LRBA, LRFN3, LRRC27, LRRN4, LRRTM1, LSM6, LTB4R2, MACO1, MAD1L1, MAGEE2, MAPK8IP1, MARVELD2, MDM4, MED1, MED30, MEFV, MFAP4, MMP23B, MPZL1, MRC1, MRPS17, MSH5, MTA1, NAA11, NAA15, NAIP, NCOR1, NCSTN, NDUFV3, NECAP1, NENF, NFRKB, NKAP, NMB, NME1-NME2, NOP53, NPTXR, NPVF, NR3C1, NTHL1, OLFM2, OMD, OR10Z1, OR11G2, OR1B1, OR1K1, OR51G2, OR52M1, OR56B4, OR5D13, OR6B2, OR8B12, OR9Q2, PACSIN1, PAQR5, PATE2, PCDH8, PCDHA13, PCGF6, PCP2, PDE6G, PDLIM3, PECAM1, PELI3, PEX16, PI4KB, PIM1, PKD1L2, PKN2, PLA2G2E, PNO1, POMT2, POTEB, POU5F2, PPAT, PRAM1, PRDX1, PRORP, PRTFDC1, PSAP, PSAPL1, PSMF1, PTDSS2, RAD23B, RALGPS1, RARA, RBL1, RBM4B, RCAN1, RHOT2, RIC8B, RIT2, RNASE3, RNF146, RNF213, RNF43, RPL18, RPL3, RPL38, RPL7A, RPLP0, RPRD1A, RUNDC3A, RUSF1, SACK1H, SAMD13, SAMD9L, SCAMP3, SCAP, SEC24A, SEMA4D, SFTPB, SHISA4, SLC1A1, SLC25A18, SLC37A3, SLC39A11, SLC40A1, SLC4A3, SLC6A8, SLC9A3, SLC9A5, SMAP2, SNIP1, SNRNP70, SNX20, SNX32, SORCS1, SS18L2, STAMBPL1, STAP1, STARD3, STX11, STX1A, STXBP4, SUN2, SYCN, SYS1, SZT2, TARP, TBC1D16, TIMM17B, TIMM8B, TIPARP, TMEM106C, TMEM128, TMEM236, TMX1, TNFRSF6B, TNNT3, TOB2, TREML1, TSC22D2, TSHZ3, TTC31, UBN1, UNC5D, USHBP1, VARS1, VPS35L, VSIR, YDJC, YJU2, YRDC, ZBTB6, ZFP82, ZNF135, ZNF202, ZNF324, ZNF385A, ZNF446, ZNF513, ZNF543, ZNF600, ZNF675, ZNF706, ZNF721, ZNF746, ZSCAN1

Column: EMMM-11-e9930-s003.xlsx-Hit_List_2-Unnamed_3
Caption: to the scrambled siRNA negative control (Total Cell Amount and %bCSC parameters, Fig 1C–E, **Dataset EV1**)  Dataset EV1  Click here for additional data file
Genes (403): AASDH, ABCD4, ABI1, ABLIM2, ACAT2, ACCS, ACP2, ACTA1, ACTMAP, ACTR3B, ADAM7, ADD3, ADGRD2, ADIPOQ, AEBP2, AIRE, AKR1B1, ALDH3A2, ALKBH8, AMFR, ANKRD36, ANXA2R, APC2, APPL2, AQR, ARHGAP29, ARL6IP1, ASB10, ASIC2, ATAD5, ATF1, ATMIN, ATP1A3, ATP5F1C, ATP6V1G1, ATRNL1, BBC3, BEST4, BEX1, BMP3, BSG, BTG4, C1orf159, C9orf50, CAMK2B, CAND1, CAPS, CAPZB, CCDC88C, CCND1, CCNE1, CCNO, CCT8, CD6, CDH2, CDK11A, CDX1, CEL, CENPP, CEP19, CFAP45, CGA, CHAF1A, CHFR, CHRNA5, CHSY3, CKAP2L, CLEC4M, CLIP4, CLMB, CMIP, CMTM7, CNOT1, CNOT2, COQ10B, COX7C, CRNKL1, CSE1L, CSRP2, CST3, CUL1, CUL3, CXCL10, DBNDD2, DCST1, DEFB136, DGKH, DIPK1B, DLX6, DMRTC2, DOCK5, DPY19L3, DRC10, DRC7, ECRG4, EDDM3B, EFNA5, EIF1, EN1, ENHO, EP300, EPHA4, ERH, ERO1B, ESPNL, ESRRG, ETFA, EWSR1, EXOC1, EXOSC9, EXT2, F2RL3, FAM216A, FAM9C, FATE1, FBXO39, FBXW12, FCRL5, FDFT1, FEN1, FGD3, FGF16, FKBP1A, FN1, FNDC4, FOXP2, FOXR1, FRAT2, FTHL17, FXN, GCDH, GH2, GJB1, GLB1L3, GM2A, GPR101, GPR3, GPR84, GRIN2A, GRM2, GSG1L, GTF2A1L, GTF2H4, H4C11, HACL1, HCST, HERC6, HK1, HNRNPA1, HS3ST1, HSD17B6, HSPE1, IFT20, IFT46, IGF1R, IGFALS, IGFL4, IL26, IQCF2, ITM2B, KAT2A, KCMF1, KIAA1191, KLLN, KMO, KMT5B, KPNA2, KPNB1, KRAS, KRT32, KRTCAP3, LATS1, LATS2, LCE1B, LEO1, LINGO1, LRFN5, LRIT1, LRRC57, LRRFIP2, LTN1, LYPD2, LZIC, MAGEA9, MAGED4B, MAP3K5, MAPK11, MAPK8IP2, MAPK9, MCU, MEIS1, METTL27, METTL5, MFN1, MGA, MIB1, MKKS, MNS1, MRPL10, MRPL18, MSTN, MUCL1, NACA, NAT14, NAT9, NCEH1, NDUFA10, NDUFC1, NDUFS1, NEK7, NETO1, NFIB, NODAL, NRF1, NUDCD1, NUP205, NUP35, NUP62, NXPE4, OGFOD1, OPN3, OR10A5, OR1D4, OR1D5, OR2B11, OR2T10, OR51I1, OR6C4, OTUD3, PASD1, PCDHAC1, PCDHB10, PCGF1, PCNT, PDE6B, PGK1, PHF1, PHOSPHO1, PHYHD1, PIGX, PKD1, PLAAT3, PLCG1, PLIN2, PLN, PLPP2, PMP2, POLE, POLR2A, POLR2B, POMGNT2, POSTN, PPA1, PPDPFL, PPP2R5C, PROX2, PRPF6, PRSS27, PRSS48, PRSS8, PSMA1, PSMA2, PSMA3, PSMA4, PSMA7, PSMB2, PSMB3, PSMB4, PSMB6, PSMB7, PSMC5, PSMD2, PSMD7, PTP4A2, PTPDC1, PUS10, RAN, RBM14, RBM26, RBX1, RELT, RHO, RNF150, RNF214, RNF222, RPAP2, RPL10, RTP2, RUNX1, S100A14, SARNP, SCAND3, SCD, SCEL, SCGB1C1, SDC4, SEC31B, SECTM1, SERPINB8, SERPINF2, SERPINH1, SF3A2, SF3B1, SH3GLB1, SH3GLB2, SHF, SHLD2, SLAMF8, SLC17A2, SLC39A12, SLC41A2, SLC50A1, SLIT1, SLU7, SMARCA5, SMO, SNRPB2, SOCS3, SORL1, SPATA2, SPATA22, SPDYC, SPINK9, SPMAP1, SRRT, STAM2, SYK, SYNGR3, TAC3, TAMM41, TAS2R13, TBC1D8B, TCP11, TEKTIP1, TERF1, TEX55, TGM6, THOC3, THRSP, TLR9, TMEM115, TMEM141, TMEM256, TMEM267, TMEM270, TMEM31, TMIGD2, TMOD1, TNFSF14, TNK2, TNRC6B, TRA2B, TRAF2, TRIM60, TRIM64B, TRIM66, TRIP12, TRPM2, TRRAP, TSPYL5, TUBA1A, TUBA1C, TUBA3E, TUFM, UBE2D4, UGT1A4, UMPS, UNC5CL, USF2, UTS2, VBP1, VCP, VCX3A, VEGFA, WASHC1, WASL, WBP11, WFS1, WHR1, WRAP73, XPR1, XYLT1, ZBTB38, ZC3H8, ZDHHC12, ZFP37, ZFYVE16, ZFYVE21, ZNF254, ZNF285, ZNF335, ZNF354A, ZNF451, ZNF532, ZNF540, ZNF570, ZNF615, ZNF625, ZNF668, ZNF678, ZNF713, ZNF786, ZSCAN18
